Paper: PMC11822744
Source: Rummagene, which extracts columns of genes from supplementary tables. Genes are given as human symbols even where the study used another organism, and not in the table's order.

Column: ac4c04355_si_001.pdf-30-Target_Gene_Name
Genes (30): PITPNB, OSBPL1A, OSBPL8, OSBPL5, CLVS2, PTPN9, LY96, RLBP1, OSBP, STARD7, GLTP, NPC2, VPS13D, PITPNA, VPS13A, SEC14L3, SEC14L2, OSBPL9, NPC1, OSBPL10, SCP2, SCP2D1, SEC14L1, LY86, STARD6, MOSPD2, STARD4, ARHGAP8, GLTPD2, MCF2

Column: ac4c04355_si_001.pdf-31-GDAP2
Genes (54): KIAA1755, PITPNB, CLVS1, STARD3, MCF2L, OSBPL11, PITPNC1, PCTP, STOML1, GM2A, HSDL2, OSBPL2, GRAMD1A, TRIO, ACOT12, TTPA, VPS13B, PITPNM3, ESYT3, OSBPL7, STARD10, ATCAY, ESYT1, CPTP, ARHGAP1, OSBP2, STARD9, MOSPD2, PRUNE2, STARD5, GLTP, STARD4, PLEKHA8, BNIPL, GRAMD1C, STARD13, STARD6, SESTD1, DLC1, PITPNM2, CERT1, KALRN, C2CD2L, STAR, C2CD2, GRAMD1B, TEX2, STARD8, NPC2, PITPNM1, OSBPL6, TTPAL, ESYT2, NPC1L1

Column: ac4c04355_si_001.pdf-32-NonTarget_4
Genes (46): PLEKHA8, STARD3, GDAP2, PDZD8, TRIO, OSBPL11, OSBPL1A, GRAMD1B, RLBP1, CLVS1, SESTD1, ACOT11, SCP2, SEC14L4, BNIP2, SEC14L1, SEC14L3, MCF2L2, VPS13C, PTPN9, PITPNA, STARD8, GRAMD1C, NPC1, VPS13B, OSBPL9, PITPNC1, NPC2, VPS13D, STARD4, MOSPD2, CERT1, SEC14L5, STAR, OSBP, NF1, SEC14L2, STARD9, GLTPD2, OSBPL3, ARHGAP8, SEC14L6, STARD5, GRAMD1A, C2CD2, NPC1L1

Column: ac4c04355_si_001.pdf-33-STARD13
Genes (62): BNIPL, KALRN, VPS13B, ESYT1, PITPNM1, SEC14L4, SCP2D1, GLTP, ATCAY, STARD10, SESTD1, GDAP2, TTPAL, PITPNB, PRUNE2, OSBP2, OSBPL8, VPS13A, STARD6, OSBPL7, ACOT12, STARD9, HSD17B4, OSBPL5, CLVS2, ESYT3, SEC14L1, GLTPD2, TEX2, ARHGAP8, VPS13C, PITPNC1, PCTP, MCF2L2, CPTP, SEC14L2, PTPN9, STOML1, C2CD2L, ESYT2, OSBPL11, LY96, PITPNM2, PDZD8, GM2A, MCF2, PITPNM3, OSBPL3, ACOT11, OSBPL10, SEC14L6, DLC1, MCF2L, OSBPL1A, ARHGAP1, OSBPL2, HSDL2, TTPA, VPS13D, LY86, SEC14L3, OSBPL6
